Paper: PMC12044447
Gene lists read by software from the paper's tables and supplementary files (Rummagene). Names were converted to human gene symbols, whatever the organism studied; row order is not kept.

Column: ao4c10653.nxml-Table_6-Y_1
Genes (6): C3 C4A IL17A IL6 IRF1 TNFSF13B
